Paper: PMC12721125 (part 79 of 164)
Source: Rummagene, which extracts columns of genes from supplementary tables. Genes are given as human symbols even where the study used another organism, and not in the table's order.

Column: peerj-13-20467-s006.xlsx-c5_go_v2023_2_Hs_symbols-Unnamed_226
Genes (747): GJB4, EMP2, NKX2-5, GIMAP7, KIF1B, FGF13, HLA-DMB, RTEL1, SLC6A3, EFEMP2, ROCK1, PRRT2, SCYGR10, KCNH7, HNRNPU, E2F4, SHLD2, GAS7, PPARA, DHFR2, IL4R, CHODL, GAPVD1, SOX15, WDHD1, MLXIPL, SFRP1, CXADR, NSMF, EPB42, CACNG3, H1-6, PRMT5, MTCL1, CHRNA7, KPTN, STX4, RMDN1, CETP, HMX2, IL26, DDX3X, CCNK, FGF7, XCL1, CACNA1D, PLA2G4F, TSPYL2, RTN4, RBM24, KEAP1, DGKB, LBP, RAB33B, ORC3, HSF1, SLA2, NIPA1, TNF, SHANK3, TNN, TICAM1, LHCGR, ERCC6, LOXL2, HNRNPA1, SMARCA2, MAPKAPK2, LSM7, VLDLR, GADD45A, FASTKD4, RPS15A, NUP155, OVOL2, DYSF, ETS1, CD40, GATA3, DEFB104B, FOXP1, TOMM6, CTNNA2, WNK1, IL17RE, INPP5K, GNAS, RAB3GAP2, ZNRF1, HCK, GPRC5D, CEP135, SAFB2, PCDHGB1, KCNE2, PLA2G4B, OPRM1, SMAD2, DAZ1, DUOX2, SNAI2, ATP2B3, NR1D2, ENY2, SIRT1, KIR2DS2, RNF31, DDX54, G6PD, MID2, CFAP74, RHOF, HACD3, PTPN22, GHR, IFNA10, PTEN, DAPK2, ITPKA, MED12, CFP, SNAI1, PODXL, EPHA2, KPNA7, LCMT2, SLC16A5, TNFRSF25, PLEKHG2, POLH, YAP1, SPAG4, GATA4, PPP2R3C, LSM14B, PCK2, SPHK1, CENPA, IRX5, TAF5L, PDGFB, MAP3K7, DHFR, S100A4, PCSK9, NECTIN2, EMG1, TBC1D9B, PRR5L, PRAF2, PLXND1, SOX9, PCK1, GNAT2, CDH6, OPRD1, IGF1R, CTNS, TPR, SLC1A2, GDF9, SLC18A1, RAG1, MAST4, POT1, GJA5, BHMT, OSTC, HOXC8, CEBPD, EDNRA, EPGN, OR4E1, TRAF3IP2, WNT4, CDH12, GTF2A2, SOX5, DDX5, PRCP, PRAMEF6, RANGRF, CRNKL1, CRTAM, PPP1R10, GFI1, NPM1, CEACAM1, RAB7A, VCL, MMP3, CCDC88C, HTR5A, PITX2, TFB2M, MYOC, EMCN, LILRA4, SOX4, GZF1, LLGL1, H2AC11, NEK7, SOD2, CPNE2, MLIP, PPP1R3B, RIT2, CYRIB, JAK3, CTSD, SLC5A4, GLI3, MAP3K8, TERT, CLASP2, SPIRE1, LTF, CLDN5, TBKBP1, DHX33, PPID, INS, RFX6, CENPE, VEGFA, SORL1, SAMHD1, POLR2G, CRABP2, GJA9, KLHL15, TCAP, CIDEB, PRKD1, CDKL5, FGR, DBNL, NEB, CD244, KAT5, IDO1, VPS54, VPS9D1, KCNMB2, CCDC62, SLC23A1, WNT9B, HDAC4, DAZ3, PTPN11, SIAH1, LRRC26, TOP2A, FBXL4, PDPK1, FXR1, DSG2, NR4A2, RELN, TMC1, CCL21, CTNNBIP1, GGA2, ROBO1, MUL1, TYW3, TENM4, SPHK2, PRPF6, CCL19, PPP1R9B, TBX3, E2F8, DRGX, PDGFC, DHX29, MYBPC1, INSRR, TREM2, RCC1, TNNC1, NHLH2, WNT11, DRD1, MEGF9, SKAP2, ZMPSTE24, KNTC1, GLRA1, GDF7, LRP1, FRMD7, TRPV2, DDI2, STXBP4, KCNE5, WNT5A, SLC30A5, GALNT11, CDHR1, DCX, PANK2, IRX3, FBXW8, CCBE1, MAGT1, RALA, COQ10A, NDUFV2, OCLN, CX3CL1, CD63, OXTR, NDUFA9, ZDHHC7, ZPR1, PSG9, ST6GAL1, RAB21, LRRK2, SVIL, ZNF207, MEGF8, HTR2B, NUP133, IL12B, MTCL2, LSM14A, PRDM14, NFATC4, DPYD, CASP8AP2, EPHA7, CCNO, OPTN, CAPN10, PTPN14, C1QBP, UNC5D, HOXA1, CHL1, MLANA, SLC22A7, HRNR, CYP11B1, SUFU, JARID2, REST, CCNL1, PSMC6, TLE6, HIBADH, DGKE, RFPL1, GALNT3, PLXNB1, CDYL, STAT1, LHFPL5, OR4M1, FMR1, DNAJC27, QDPR, DEFA5, DRAXIN, TNFAIP1, TNFSF18, FBXO45, COL6A1, IFT88, DTX4, PIGW, ELK1, MYO1B, RPS8, PTPN1, ITGA4, TAL1, SYT3, SORCS1, ZGPAT, STMN3, TRPM2, GRP, VPS18, LPXN, CPB2, ZBTB32, SUMO1, B3GNT5, HES1, KNG1, SCN1B, VAMP7, SAA1, PLIN3, RGS2, TWF1, FDFT1, BLK, NRDE2, RAB17, MAGEA3, CD68, IFNG, DLX6, PTK2B, CD36, CACHD1, NUP62, MRI1, PIK3R6, CTDSP2, OSBP, TIRAP, GLUD1, HSPB1, REC114, FASTKD1, SNX4, CCL8, CLOCK, DNAJB2, GSK3A, KCNH3, WDTC1, RPL22, SLC9A1, KCNJ14, ST6GALNAC3, TMEM38A, MMP27, GDF3, H4C8, PLPP1, RUVBL2, S100A10, EGLN1, EZH2, SPRED1, DIAPH2, F2, CDH2, GLI2, IRAK4, TRPV4, FGF6, TSPO, GRHL1, TSC22D4, STAU2, EXOSC10, PKN1, TIMM13, DNMT3L, EPB41L4B, TBX2, CLEC4E, CSNK2A2, DAGLB, PIAS1, RAB23, LAMP1, LAYN, SLIT2, INPP5D, PATL2, RALGAPA2, CILK1, SNX5, RNF139, IL2RG, HOXA13, ERCC4, SLF1, CLDN19, SETD2, FCGR1A, DRD3, GSKIP, NAIP, ERCC2, KLHL22, CSNK1G3, SLC26A1, GABRA2, GRIA4, CATSPER2, EDN3, IRF1, DDIT4, SLC7A5, CRHBP, GLIPR2, HHIP, ESR1, PSME3IP1, GORASP1, GSTM2, DBF4B, TMUB2, CORO1B, MAPK14, SSTR5, HOXC9, HTR7, TAF7L, WFIKKN1, RGPD8, DCDC2, PKP1, ERH, DGAT2, ENKD1, EIF4B, TPT1, SUZ12, SYT17, DOC2A, IQSEC1, SNAP25, NPTN, LRP8, G3BP2, PDCD10, FKBP1A, ISL1, PDK2, PRKCD, CRACR2A, CPLX3, SPRY2, NR4A3, IFNA16, IKBKE, HFE, SPRED3, PLOD2, GBX1, LAMTOR2, SHH, DOCK1, GBP2, CYP2B6, PIWIL2, EDNRB, MDM4, FAM20C, FLACC1, USP25, SLC9C2, SEPTIN8, RNF213, MDK, VSNL1, LGALS3, LRFN3, EYA1, ELMO2, STMN1, BTD, LIPA, LCK, RGS1, CCND1, DYRK1B, CARHSP1, TRIB1, TREX1, IL18RAP, KIF5B, FKBP1B, PGLYRP1, EXTL3, NANOS1, SMC5, TLL2, DVL1, DOLK, PAPSS1, WDR44, SEC23A, GEN1, EIF2B1, PTPRC, CDK5R2, CXCR4, SLC6A13, TRIM46, CRCP, IL27RA, PLCB1, OR1M1, FCN1, LZTS2, HFM1, PIK3CA, CKAP2, CCL17, MINAR1, NEK10, FOXN4, CANT1, OR4A16, RAB27A, SMARCA5, SPI1, LILRB1, GJC1, GALK1, NDUFA12, DLX2, CCL25, MRPL24, KCTD17, NEXMIF, IQSEC2, SPX, MAP4K2, SLC18B1, KDR, MSN, MAP4K4, CHMP1B, CAMSAP2, MZF1, LEF1, DEAF1, CD38, OS9, H4C2, METTL3, KCNK1, PPP1R8, PKN2, PKD1, HYCC2, CCDC25, MECR, TRIM32, CLEC4A, UCP2, ZBTB7A, EXOC3L1, REEP4, CACNG5, MACROH2A1, EXT1, EFNA1, MAPK1, MARVELD3, SRGN, CSTA, KAT2B, NABP2, IK, UNC13A, NEUROD2, MAPK8IP2, SEMG2, PLCB4, OR2W1, NPR2, ERRFI1, USP7, KIF2B, EIF4E2, SERPINE1, RAB44, ECI2, PRKAR2B, SLC7A8, BECN2, H6PD, CHMP2A, CCT7, FLNA, NUP85, CHD7, MBTPS2, IL9, FAM107A, CLDN1, CD151, CCNE2, SYNGAP1, NDNF, RLN3, EIF2S1, KDM4D, DDIT3, MYF5, SPTB, CCNY, DNAH11, ULK4, GRIN1, HNF1B, CENPX, MAD2L2, CLIP1, IGSF21, THBS3, IL6, CSRP3, CTSG, HAVCR2, NPHP1, NUDT16, PRKCZ, APOBEC3F, OTULIN, CREBBP, NPR3, EIF4H, SMAD7, RIBC2, LRRC55, DLG1, GJD3, FYN, CHRNA9, NMT1, PLRG1, PLG, CHST11, SLC9A7, TGS1, MED27, HCN2, KIF1C, LRPPRC, TNFRSF11A, GNG3, LAMTOR5, CHPT1, DUT, ZFP36L1, IL34, HMGA2, TARBP2, LYN, ETV6, VPS35, CEP112, LRIG1

Column: peerj-13-20467-s006.xlsx-c5_go_v2023_2_Hs_symbols-Unnamed_227
Genes (757): DSP, NODAL, LRPPRC, DAZ2, KCNMB3, EIF4E, CREBBP, KLHL3, EMX1, H4C9, PSMF1, HGS, SNAP25, SORL1, CLTC, RMDN2, STOML2, GDNF, CD44, OR2W3, MYL2, SPATA7, CYP2C18, PML, DNAJB9, PIK3CB, MYH11, TSPAN2, KHDC3L, DCC, RAG2, DSTYK, MED1, TPR, CSK, TICAM2, SPRED2, CHMP2A, CARNMT1, RHOG, TSPYL4, FRRS1L, CXCL12, RAB22A, TERT, CCL18, P2RY1, UNC5B, FASTKD2, KIT, METTL15, DNAH12, DTX1, LRRC8A, E2F7, PRKCA, EPHA2, KCNH8, VASH1, PNN, WASHC5, FSCN1, LSM3, MMP28, FAM209A, SLC6A17, MET, LGI1, COQ10B, PPARD, TMX1, LEO1, M1AP, SPINK1, RFPL2, USP9X, DAPK2, PTPN11, NEDD9, CACNG7, GATA3, TBX6, S100A10, DEAF1, IL31RA, STYX, NTRK2, LRFN4, IL17A, MAGI2, TRAF6, CFAP91, PRKDC, EDN1, PAPSS2, EXOC3L2, NANOS2, PAK1, PTPRD, PTPN12, DHRS7C, XCL1, SLC8A2, SMARCA4, DDIT4, PIK3CG, WASL, SHH, PDE3B, PTPRJ, CHAT, NLGN1, GCG, IFRD1, KCNJ8, DVL2, HACD4, IL4, DCDC1, NF1, IL9R, HLA-DOA, IL1B, PLCG2, CHMP2B, TSPO, SLC25A4, GP1BA, CT55, CRCP, CHRFAM7A, IQSEC3, SYT2, NR1H2, FA2H, TMEM132E, CCND2, TNFRSF4, CPSF6, PDGFA, PDGFD, DCST1, NFAM1, STX6, NR1D1, JDP2, IRS1, HOXC9, GLRA2, DYNC1H1, FDPS, VKORC1, HDGFL2, SPAG6, TAF6, EP300, TBX20, EGR3, DLX3, SPHK2, GORASP2, GJB5, LIPA, PTPN23, CD70, SHLD3, PLA2G10, WNT5A, LYN, CTHRC1, GDF7, SMARCA5, SLC44A1, EPHA3, KIRREL1, MED13, DYNAP, CD274, DCDC2C, TTL, H1-7, SMYD1, DNM1L, NACC2, IL17REL, ST6GALNAC4, SQSTM1, DUSP1, NAA80, TNNC2, CLCN3, KCNMA1, CRIM1, DGKG, DHX30, LILRB4, CIRBP, FCGR2B, TNXB, HMX3, RNF149, P2RX7, MAFA, COL7A1, PSMD1, RGCC, CTTN, HAS1, IFNA13, NDUFV3, INPP5F, SPON2, KEAP1, HSP90B1, BLM, GATA2, CD3E, HMGB1, CIAO3, ESR2, KIF20A, THY1, IL36B, CHRM3, SLC71A1, FABP3, OR51E2, TASL, RGS2, DPM1, PLB1, MAPK3, EED, CEACAM1, NDUFAB1, BGLAP, SACK1D, PICALM, SLC30A1, PCDHGB2, STAT5B, GJD3, NDUFA6, DIAPH3, CELA1, SOX4, GNA11, PYCARD, CCT8, OSBPL1A, FOXP3, ENTR1, CTDSPL, CHCHD10, RNF43, GRINA, HCLS1, CTSK, YY1, FXR2, CEP120, CLDN3, DRG1, PSEN1, PAWR, PDGFRB, DRD2, CTSH, IDH1, POU3F3, IP6K2, APOBEC3G, ZNF304, SCRIB, DOLPP1, UNC13B, GSTO1, CLIC4, DHH, GALNT12, DEDD, PRAP1, LCP1, QPRT, NREP, SLC9A2, CYP2J2, PPP2R5B, ZNRF2, UCK1, IDO2, MVP, H4C3, FLNA, GATA4, SENP3, CLIP3, LRCH4, KIR2DL4, MAPK8IP3, PALLD, STMN4, SYBU, HNRNPA1L2, CKAP2, PLK2, FCN2, MSTN, REC8, PRKD1, CCL26, SPTBN1, SLC18A2, TRPC5, UGT1A1, CCDC38, PLA2G4C, LRPAP1, MCOLN1, XBP1, RAB9A, CDH8, KCNH4, KANK1, SORT1, SFRP4, FZR1, SCYGR2, NIPA2, LMO4, GNAQ, CHST12, PRKACA, DOC2B, RPS9, NFE2L2, DMP1, EZR, OR4A47, GNAI2, DDRGK1, ITGA2, GOLGA8G, SPRY1, NFATC2, IGF1R, EFNB2, TAGAP, CASP9, CORO1C, ORMDL3, ATP2B4, TBX5, WNT7A, LRG1, SYT4, GLP1R, EEA1, PPARG, RAP1A, PIGY, PCSK5, EZH1, SLC8A1, SREBF1, CLEC4C, CXCR5, P2RX3, CYSTM1, GGNBP2, DRD4, WNT1, ERCC8, CCM2, IL2RA, PIWIL4, PTTG1, EZH2, CLEC4G, SNX6, RAB8B, SLC22A8, EIF3E, KRT19, DLG4, CCNL2, NUP160, FKBP1A, WNT4, TRPV1, CFDP1, NSUN2, PLEKHH2, LRIG3, INCENP, MAPKAPK3, FGF8, CRX, GJB1, PKP4, WHRN, PPP3CA, FKBP1C, FGF18, SLC16A6, LRRK2, RAB35, FKBP8, WWOX, ZC3HC1, C10orf67, CCNL1, CYP11B2, PLPP2, GCN1, HTR2C, EPHA8, RPAIN, MEF2C, SERPINE2, MLX, CHD8, PDPK1, CDK1, EREG, CRKL, TRIAP1, VAV1, OR4E2, VCPKMT, HIBCH, SLF2, PKN1, DGKD, CENPC, PNP, SPAG5, LRP1, IGF2, IRAK3, DPYS, ETAA1, CACNG4, TP53, NUP85, MMP9, RALGAPB, MTAP, LATS1, ITK, GLRX, DHFR, DAZ4, TBCK, NCK1, PDE4B, NR0B1, TGFB2, TMPRSS4, S100A11, KIF2C, E4F1, NPHP4, SIN3A, TRAF7, NUDT16L1, ENG, SORBS1, PPP1R3C, IFNA17, HAND1, MRPL27, KPNB1, CCDC88B, HCK, RTN4R, KMT5A, PPP1R9B, VGF, STAT3, CENPF, CDK5RAP1, SOCS5, SLC9A8, RNF34, SLC7A6, KIF1C, SERPING1, SNW1, CDH3, DES, EFHB, GRHL2, SCAI, PTH, FASTK, NELFE, UNC5CL, FZD5, KIAA0586, NDN, WNT3, CCR1, KAT6A, KRT1, DEFA6, FLRT3, CNOT12, MME, PRKN, MAGI3, SLC5A5, GLRX3, RAE1, IL12RB1, BHMT2, HSF1, ISL2, WDR41, SCX, TAL1, LYRM2, SLC2A1, ITGA5, GABRD, CCL2, FERMT2, MDK, PODXL, NIN, CAND1, LIPC, EDNRB, LILRB1, NLN, FGF7, CLDN5, IL6, HOXA2, ETV1, TNFSF11, OR4M2, CPLX4, SIGMAR1, TOMM7, CCKBR, CASC3, C3orf38, RDX, KISS1, ID2, CPNE3, P2RX4, HIF1AN, SLC23A2, ENDOG, TUSC2, CEP63, TRAPPC12, DDX50, CLEC6A, KIF25, GPRC6A, GBA1, LAMP2, ESR1, PKP2, CHRNB1, PRPF8, GOPC, MARK1, PPFIA2, SLC11A1, MAPK1, GOLGA4, GNG12, ZBTB33, FZD9, SPIRE2, RPS6, DNTT, RIMS1, SYNCRIP, CCNF, IL27, HES5, LHCGR, USP26, FEV, CAPN3, ZW10, FOXO1, TMEM38B, SIX2, HSP90AA1, RGS4, GLI3, FURIN, RAB20, WFIKKN2, KIRREL3, MAP6, USP33, CTNNA3, INS, THAP9, PTPRS, CCP110, LAPTM4A, PTN, CHRNA3, METRN, LEF1, PDK1, MAGOH, DHX9, CATSPER3, GAREM1, SWAP70, CACNA1E, MECP2, PARK7, GSTM2, SCN2B, EFNA1, GSTP1, ZEB1, TTC8, HGF, IL6ST, TUBA1A, PIAS2, IFT57, MYBPC2, GALR2, RPS16, ELP2, NUPR1, SLAMF8, EPHA1, MYD88, TRIM34, MASTL, GRIK1, SMC6, GBP3, PCBP4, SETDB2, PLCD1, HOPX, TSPY3, CXCL10, TREM1, SALL1, HOXD10, PPP2R5A, TWF2, TIMM22, PTPN2, PTPRO, EIF4E3, GGA3, ZDHHC8, INAVA, CACNA1A, RNF220, PPARA, LRP4, MAPKAPK2, PROK2, CLCF1, EFHC1, CEP295, KAT5, TDRD1, TLE7, RSPO1, MYO1E, PKD1L1, MAN1A1, TAF8, ETV2, SMAD3, LCK, ROCK2, SLIT3, TERF2IP, SPR, TRAP1, HOXA10, SEC23B, CRIP1, CDKN1A, IRF2BP2, OXSR1, GGT1, IQSEC2, GABBR2, POLK, VPS35L, ZNF675, CDH13, PTPRU, PLOD3, EYA2, HCN3, SCP2, NR1H4, FBXO48, GTF2B, EIF2B2, KCNJ15, RAB44, VPS25, SIRT2, NDOR1, DEFB105A, LRRC38, CKAP5, H2AC12, SFRP2, CCL19, EPB41L5, RALB, PLAUR, MACF1, SOX6, PRKCD, THBS4, RBM38, OSBPL11, MAP3K20, CRAT, OR1N1, F2R, GBP1, EXOSC2, KCNF1, PRAMEF9, RAB8A, MTDH, MED29, KCNE5, NPM3, MCC, CTBP1, CST3, HNF4A, SCAMP3, CD160, SYK, CCNYL1, ITGB1, SLC19A1, B4GALNT1, LHX2, CTDP1

Column: peerj-13-20467-s006.xlsx-c5_go_v2023_2_Hs_symbols-Unnamed_228
Genes (737): SYNDIG1, DCN, RABGEF1, KCNQ5, E2F8, PRAP1, PRKG1, GGT5, TSPYL5, TENM4, IRF5, SEC23IP, TBXT, MRPL28, MYADM, MICAL1, SCRN1, MEF2D, MRNIP, VAV2, TNFSF11, PRKAR1A, FDXR, IQSEC3, CLPTM1, POMC, KIF20A, NRP1, GLRX5, MAP2K1, LHX2, ITGA1, P2RY1, CCR2, PPP3CA, OR4F15, SYT7, WNT7A, SKI, NR1H3, PRX, CFAP97D1, PLCB1, EPAS1, GLIS1, FZD9, PDX1, ORAI1, JMJD1C, PTTG2, PSMD9, HVCN1, MAPK15, XCL2, NF2, LVRN, SH2D1A, PLA2G4D, HAS2, CDH8, TCP11, CHRNA7, G2E3, SPCS1, HACL1, SINHCAF, CRNN, IDI1, UBQLN1, KLHL22, CCL3, PRKAG2, HNRNPA1L3, TFF2, MAP6D1, STX8, DOK1, PIAS3, WWOX, CLIC5, SCAPER, RAP1GAP, EDN1, CGAS, LCP1, DCDC2, CEP295NL, RAC3, SFRP4, NFS1, KCNH5, KCNB1, TNFSF18, DYNC1I2, PKD1L2, FLNA, GZMB, DAZAP1, CACNA1B, GPAM, DCTN1, CCDC39, HSPA2, NR2E1, LEP, SPIDR, ST6GALNAC5, MAOB, SRC, OR4M2B, CROT, PPM1D, EFNA1, SPTBN2, NR0B2, BMPR1B, PPFIA1, TSPO, STK11, EIF3H, SHOX2, L3MBTL1, NDST1, FAM20B, RMDN3, SPC24, GOLGA8H, HNRNPK, TWF2, PARP1, TGM2, CD63, SPTLC1, ILF3, CRACR2A, RPSA, PTPN2, MYO1G, HEY1, OGDH, IL7R, MAVS, LSM14A, IFNA2, NDUFB1, GSX2, PPP3CB, SRF, NKX2-1, TRAPPC12, EXOC3L4, RNF5, ITGA3, GIPC1, MAFB, EFNA5, CLDN7, CARD11, CCL2, RPH3AL, KIR3DL1, DNAI2, EPHB1, GATA4, TBK1, GFER, PTPRE, NFATC2, NUDT3, NAE1, NSA2, RENBP, RAN, LRFN5, PDK3, MYO1E, FANCD2, POU1F1, RIMS2, SPP1, GBP4, ZWILCH, POMK, EPHA2, ZEB1, VTN, SLC5A6, EIF4EBP1, MAP2K3, DEDD, SYNPO, MED10, CHRNB2, HOXA1, DONSON, NR4A1, SORT1, H2AC13, ESR2, CLEC6A, CEACAM20, KIF5B, RECQL, RARA, ESRRA, PEX19, SMYD2, B4GALNT2, LGALS9, CD300A, IL6, KLHL40, HSF1, DTL, CHODL, KAT6B, RFWD3, DHX30, INSIG1, KHSRP, SPRY2, CAST, CIB2, VEGFA, DNAH14, CDK16, BMP2K, IL18, PPT1, RPF2, MINPP1, ERN1, CBLB, CARNS1, CRISP3, IL2RB, RNF38, PROKR1, FCN2, TRIR, H4C4, CCL19, WDR19, CSNK2A1, MAD1L1, DIAPH1, LILRA2, CCNL2, DNAJC10, GRHL3, FLCN, FGF8, GINS1, MCOLN2, TYROBP, WNT3A, UCP2, KCNIP2, LMX1A, GPER1, CACNA1F, SLC9A1, CXCL6, TLR3, NANOS3, RAB11A, GFAP, VASP, SOX8, TAF9, TBC1D1, DTX3L, CREG1, SLC25A5, DYRK3, C6orf120, SOX4, PIGZ, DHX34, CKS1B, RPS27L, TLR9, EBI3, ATP2C1, LIPK, CUEDC2, DSTN, TSSC4, CLEC4D, PAK2, EYA3, CLEC7A, PGM3, FOXO3, UCP1, LDB1, KLF4, OR1N2, LRRC8B, CYP2R1, CRTC3, NUP88, RHOA, PRKRA, SLC32A1, GPC1, VPS36, ZDHHC9, PTP4A3, PRKD2, HOXA11, C10orf88, RPGRIP1, SMARCB1, CD3G, FMN1, LSG1, FBXO6, GTF2E1, KIF1A, SNX7, SLC26A11, PMS2, LAMP3, CLCNKB, EIF4E1B, FGF19, MMP24, CPNE4, GCNT4, CEBPA, HDAC6, HTR3A, IGF2BP1, HSP90B1, IL33R, XIAP, PEX13, NFATC4, SMAD4, PTPRS, CTSZ, SPO11, SUMO1, CACNG5, PRAM1, SLC25A1, GBP2, TSPY4, MDK, CLCF1, GRM1, DAZ3, ITPKA, RIC8A, IL1RAP, FSTL4, IL27RA, EEF2K, GJB2, WDR45, PDIA2, DDX49, GRIK3, GADD45GIP1, MCCC2, MAPT, EVI5, TOP1, SMPD3, LSM4, UCK2, CD6, CLCN2, IRF1, GDNF, TDRD5, SLC15A4, CYP2C19, RBM4, PPP1R3D, CCN2, ITGAX, TNRC6A, KASH5, CD72, KCNMB4, EFNA3, RAB22A, OSBPL2, MELK, ZNF335, F2, GNA11, ID3, STAU2, FAM20A, GATA6, DPM2, SLC9A9, MECP2, NOG, IL7, RSAD2, EIF2AK3, PLPP3, GSTO1, MED14, PYDC1, IRF4, SLC8A2, HAND2, CER1, PRMT2, SLC22A9, CXCR6, NDUFB4, EFHC1, LIPG, IFNA14, LRRC8A, SPHK2, CUX2, CCND3, PTPRA, RALB, RFPL3, TRIM35, CATSPER4, CDK5RAP3, KMT5B, LAMA3, OXTR, TLR2, SDCBP, NF1, TH, CHMP2B, IGFBP1, CTF1, LOX, P2RX4, PCDHGB3, PM20D1, PDE4D, VPS54, RALGPS1, DPM1, CHST1, CCL21, KLHL6, TP53BP1, SHH, SP1, STMND1, DBH, INHBA, PYCARD, FASTKD3, CSRP1, CLN3, SPATA19, SLC6A20, NAV3, SCYGR3, DLC1, TNFRSF1A, HOXA13, DMRT3, HFE, SLC18A3, SLC30A10, LAPTM4B, RIMS1, KAT2B, EAF2, SLC11A2, EP400, CRLF2, SLC16A7, LYRM7, PODXL, MAN1A2, F2RL1, LAD1, PSMD10, TBX3, APOBEC3H, CACNG8, GLRX3, RND2, PCID2, PLD6, IQSEC1, EPHA3, FIBP, TNR, ITPR3, FCSK, PNPT1, DEFB1, TRIM37, CKAP5, LRRK2, GADD45A, TAF9B, TMEM131L, GJB6, MMP3, MAGED1, MNS1, CD74, MAGOHB, ZP3, DNASE1, PPP1R16B, MARK2, EYA1, SCN3B, GLYAT, DDX51, UNC13C, NFKBIA, OSBPL8, DGKH, DDT, TCIRG1, VPS33B, PGC, FCN3, SLC25A25, SLC7A7, CANT1, TIMM29, PTH1R, FES, DGKG, DRP2, CCP110, TRPV2, MYBPC3, INPP5D, CHMP3, REST, HERPUD1, MAPK14, SRI, PPID, NUP37, EPO, MUC1, ZBTB34, STAT6, TBC1D10A, USP38, GPRC5A, HOPX, FXR1, KCNG1, NGFR, MED30, TNFRSF10B, EVX1, NISCH, MTOR, DHODH, CXCR4, FKBP1B, COQ2, OPRD1, TAF6L, STK39, HOXD1, CD38, RAB39A, EN1, MARK4, EPHA4, HK1, WRAP73, MALSU1, KIAA0753, PKP3, CYP1B1, PIBF1, GABRG2, PIK3CG, DEFB105B, SAMHD1, LRRC52, RPS17, PSEN1, SHROOM2, RAF1, FAM209B, TREX1, KIT, CHKA, CCNG1, IL15, KIF20B, DOCK1, RAB23, HLTF, CCL1, GNG5, HASPIN, WDR5, TTBK1, CENPE, NPR2, MAG, PRKCZ, PRKN, CENPH, KCNJ16, TFG, ISLR2, CTSK, EPCAM, SEMA4D, ESCO1, MKKS, CHRM1, PLS1, TRIAP1, HIF1A, GBX1, TXN, CRB1, POSTN, SIRT1, PDGFB, ZEB2, CORT, CHEK2, DGAT2, COL8A1, UGT1A3, PEMT, DTYMK, SMARCA4, CTCF, NT5C3B, CEP126, GNAZ, FRZB, TRPM2, ZBED3, EN2, RNF43, SREBF1, FMR1, TMEM79, SLC9A3, PRKCD, CERS2, VCP, TNNI1, FGF9, TRIP6, GALNT13, TGFB1, WNT5B, CCR7, CDKN1B, PLCG1, GP1BB, PAX6, TOMM70, PTPN13, EZH2, IL4, CTBS, GAK, MEF2C, P4HB, SETD2, SORL1, ZMIZ2, GATA3, ENPP2, CMA1, METTL17, DVL3, EIF2B3, SLC1A1, RTN4RL1, EXOSC3, BHLHA15, GRIK2, EDN2, CHST13, CDH15, DRD5, CTH, INSR, KRT6A, LATS2, DLX4, CDH9, SFTPD, SLC44A2, NEUROD1, MZB1, GLRA1, HOXD11, P2RY12, SYT3, RUBCN, MYOCD, HIP1, PIDD1, SELL, TREM2, PKD1, CTNNB1, ZDHHC3, CD177, LRP8, EMP2, MTHFD1, PRKCQ, LIN28A, DUX4, PLCE1, KCNF1, PTPN22, HCN4, CEACAM6, CTSL, HLA-DOB, GGH, DIO2, DHX32, SCN5A, EFNB3

Column: peerj-13-20467-s006.xlsx-c5_go_v2023_2_Hs_symbols-Unnamed_229
Genes (736): E2F2, GALR1, NSUN3, RPS19, HSPA1A, TOMM70, DAZL, HRAS, DTNBP1, WAC, DDX52, SPRY4, CCL2, LAMP5, GBX2, PAFAH1B1, TIMM8A, CYFIP1, MAN2A1, TSPY8, CCDC186, PLXNA3, DCTN2, ST6GALNAC6, PRICKLE1, KIF9, CTTN, RAC2, OR4A5, FLI1, LIF, RGCC, LIN28B, TP63, TLR4, OSBPL3, SCN4B, MARK4, NCK1, NEUROD2, CYSLTR1, ID4, PREPL, RAB23, SFRP1, SPAST, PPAT, CENPI, ERP29, CAPN2, EFHC2, P2RX6, ZMYND11, NRROS, EGF, KMO, CARD16, MEN1, TSPYL6, PDLIM1, CHRNB2, ZWINT, GBP5, BMPR1A, KCNH6, HEY2, PKD1L1, GJB7, MINK1, JAK1, SMARCC1, SDHAF2, PHLDA1, LGALS1, MYO1C, SYS1, MAPK14, SLC11A1, GABARAP, GP1BA, TFRC, SPHK1, DHX36, GJB3, HSPG2, MAPK15, DAG1, IFNA21, NRDC, IFNA16, PDGFC, NFKB1, CRHBP, CTCFL, EDN1, GFRA1, MRPL3, SLC26A5, GRIK3, PIN1, GDF15, INIP, KCNG2, SHOX2, DNAJC3, CDK6, KAT7, VSTM2L, PTPRF, KLHL42, MED1, IL18R1, TOP1MT, LCMT1, SPTBN4, MBL2, NPHS1, MATR3, COL8A2, PAK3, EIF4EBP2, SRI, IST1, LAMC1, PDIA3, CD2, SEC24A, IMPACT, CEP128, PTPRE, CD46, P2RX1, TCP11X1, E4F1, SCAMP1, DOK2, TAF9, ITGB1BP1, SYT4, FSD1, YWHAH, CEMIP, TBX2, CHP2, RBM44, MUC13, UBASH3B, CCNA2, DLX5, SETMAR, MAN1B1, RTN4RL2, IL18, FSHB, EIF4E2, S100A10, LIMK1, PTPN6, DDOST, FOXO3B, FGF9, NDST2, PPP1R1B, GMDS, TMEM184A, DPF1, RFPL4A, SUMO3, HTR3B, HOXA13, RAD18, SORT1, RPS3, SPTLC2, MSH2, RAB39B, GAD1, ESRRA, WDR45B, SYNE1, SIRT1, FGF2, TCF15, ZNF445, RAB11B, STX4, CD300LF, HNRNPA2B1, H2AC15, SLC44A3, NHERF1, DEFB1, TDRD6, TWF2, STOX1, USP47, ITGAV, B4GALT1, DGKI, MAPKAPK5, CCL5, NDUFS2, MYOCD, CTNND1, EPB42, ZNHIT1, KDM4A, HLA-DPA1, GP5, DHX37, CUL7, LYST, FER, H2AX, STAP1, TSG101, CCDC40, CYP2S1, GATD1, EXOC4, VTN, PPARA, MCEE, CACNG7, TGFB2, DEDD, CSTF1, SYTL4, SPC25, NDNF, PTPN14, PTPRM, EGR1, PPP1CA, GH1, MED16, SPI1, EPHA4, FCSK, HOXD12, CCNO, CIDEB, CIB3, CLEC11A, CLIP1, TRIM28, TAF9B, PPP1R3E, PEX2, RFPL1, FEZF1, NUDT12, GALNT14, FLVCR1, OAS2, NR4A2, DNAJA1, CYP2C8, P2RY12, WNT6, NBN, KCNJ10, GINS4, CACNA1G, LRRC55, CTNNB1, PRKCZ, CEACAM5, CLASP1, GLI1, CEP70, CLDN16, KCNN1, SELP, CTSL, MYH1, SGIP1, DUXA, MIOX, IL1RAPL1, KCTD12, POLR2D, EIF2AK1, HK1, WDR48, CHKB, DNAAF1, VEGFC, ZFAND5, CRYL1, SLC23A1, IL2RG, DNASE1L3, OSBP, IFT88, MOB4, GLRA2, GPRC5B, IL4I1, TRIM39, PDGFA, PEX5, CLSTN1, RAB24, KLRB1, FAIM2, TMEM170B, SPATA33, SLC9B1, SCYGR4, TNRC6B, SLC7A8, ITGA2, HARS1, MAIP1, ATP2C2, DBNL, PRKCB, MAP2K1, CXCL8, TAC4, SMAD5, NFKBIL1, PAK2, TBC1D10A, DIAPH2, KIF20B, GPHN, RPS12, LPO, TYROBP, RPGRIP1L, CCL19, GATA6, PPBP, CPNE3, HIP1, E2F4, HEMK2, WNT16, PRKRA, NR2E3, GAD2, MCOLN3, ZP4, PDPK1, PRKDC, PIK3C2A, PLCG2, NR1H4, PDK1, PTAFR, ESRRB, EFNA5, PLK2, PTK2B, SH3KBP1, MLH1, HAS3, TMBIM6, MAP2K6, SHTN1, SLC16A8, DPM3, SMYD3, IRF7, PNP, TOR1A, GNA14, FAM50A, CASC3, LIPM, TWF1, OGDHL, VAX1, ULK1, CCNG2, LSM1, GPR37, IL2, MEF2C, FGA, EIF2B4, TRMT112, IRF4, HDAC1, TSC22D4, HAMP, SIRT6, LRRC8C, CRK, RASIP1, KLRC1, SLC18B1, CD2AP, CHRNB3, FAM149B1, ZFYVE9, LACRT, SLAMF1, KIF19, CFL2, PROKR2, CPNE5, PTPRT, CLDN5, PID1, DPM2, SLC1A2, ELK3, GAPDH, UBQLN4, LDLR, CUL3, TBX5, DEFB118, HDGFL3, P3H1, IL33, TREX1, PGAP1, TXNL4A, USO1, FGFR2, EPHA5, H4C5, FBXO7, EPC1, STAG2, SLC30A4, NUP93, SNX8, FBXL15, FYN, YAP1, CLIP3, LDB2, HK2, RAPGEF4, HADH, PDE12, KIF21A, KCNA1, NFE2L2, SOX9, LIG4, SLC9A4, SDCBP, LANCL2, LRRC4, NEDD4, PARP10, LZTS2, HIP1R, HUS1, MTHFD1L, CENPF, KMT5C, DHX33, VSTM2A, STAT1, CLN6, PPIF, RIDA, KIRREL3, MICAL2, CD74, CHST14, COQ3, SUMO1, RAP1GAP, GGT1, SPCS2, ITGB1, PIK3R4, PTGS2, TRPM7, DDX3X, PRM1, EPOR, RPAP3, CCR5, HAT1, RALB, PSIP1, ECM1, CX3CL1, EXOSC4, EXT1, PINK1, CDH17, PRKAR1A, NTRK1, SFRP5, RUFY1, DCLK1, CCL3, MYOF, NID1, MAP1A, YES1, C11orf65, RPSA2, KLHL15, GLIS2, CD68, MBD2, APOBR, LGALS3, PRG2, SLC5A7, RUNX1, LILRA5, CACNA1C, EIF4A3, KCNG1, CCL21, SYK, EHHADH, TENT5A, DUT, HNF4A, PSMD14, SLC25A10, CRTAM, DEFB106A, HTR1B, TICAM1, CCR7, IREB2, RANBP1, CADPS, CTNNBIP1, IL6R, TNFRSF1B, DTX3L, UGT1A7, SDE2, MAP2K2, RNF39, SPINK1, SMCR8, GBA1, PPP1R9B, PEX5L, SLC6A4, CCL3L1, FLOT2, RAP1A, TGFB1, IL6ST, RMDN1, WNT7B, IGFBP2, LPAR3, MED31, PGLYRP1, CRY1, TRAF3IP3, LTV1, TRPM4, FUT9, KCNJ18, ITGA6, MPL, RP1, PPARG, MIF, RB1CC1, CREB1, EPHB2, GPI, TRIM38, DAZ4, NDUFB10, TRIM32, GTF2H5, CKS2, SP7, SIX1, SCRIB, NKX2-6, ZBED6, VPS37A, SLC38A2, RIPK3, MAP7D3, SRXN1, BMPR2, DEDD2, UCKL1, LPA, FAS, DHRS1, TREM1, EFNB2, F3, SLC25A5, PLPP4, EML1, DSCAM, PTPN3, BMAL1, GFAP, PCDHGB4, HOXB13, PYDC1, EPHA1, WNT5A, MLST8, CHMP3, ZCCHC4, OR4F16, ESCO2, SCX, HBEGF, CLDN19, NPTX1, PPP2CA, NUDT4, SOX15, HSPB7, DLC1, IPO5, GRM5, THY1, IGF2BP2, SRC, CD4, CDK5, METTL4, CDKN1C, FLRT1, TNFSF13B, NUP43, KLHL3, TNNI2, PSEN2, GTF2IRD1, EDNRB, FASTKD5, CSTA, CTIF, CMYA5, LRRC14, DNAH17, CLEC4E, PNLDC1, P2RX7, SMARCA5, IL7R, ENDOV, CHST2, CRTC1, EYA4, CD79A, SLC4A2, RIMS3, DGCR8, DLG1, NOS3, KAT2A, PTF1A, PKP4, RASGRP1, RIMS2, THRA, IRF8, FRMPD4, EPGN, OR4N2, SLC17A8, RPL11, DOCK2, IDI2, ZBTB37, KLHL40, CHAF1A, GPC2, ITGA10, MAPK3, DYNC1LI1, MAD2L1, GSC, CLN3, FGF1, SLC26A2, MAG, NOTCH1, SLC8A3, RACGAP1, FASLG, PKD1L3, EVI5L, THBD, MED11, CETP, PLA2G4E, CERS2, STC1, DKK1, CHRM2, XG, CAV1, HOXD10, INS, LEMD2, POLB, ERAL1, DVL1, CCDC51, PRR5L, RBBP7, MMP7, UNC13D, TRPV4, GNA11, PLCG1, VAV3, MALT1, PRDM1, SYNPO2, CDHR3, GNB3, GPAT4, NOX1, RECQL4, SYNGAP1, POU4F1, ENO1, GRM1, CRB2, EAPP, CCNY, PADI2, CHMP4A

Column: peerj-13-20467-s006.xlsx-c5_go_v2023_2_Hs_symbols-Unnamed_230
Genes (746): SLC7A11, REV3L, EPHB3, CCT8L2, GDF7, CCL2, TRAPPC2B, CRISP3, LSM10, GAK, PRKAA1, GP1BB, CHMP4B, DPP3, DDIT3, DHX58, RAPGEF2, SYT11, UBAP2L, HOXD13, SARDH, CRB1, CTLA4, HLA-DRB1, TAOK2, CD22, DSG1, EYA1, CTSH, SYK, WWC1, ESRRB, KLK8, TBX6, RHOU, RAB11A, DPP4, PARP16, RSPO1, PPM1F, PDGFD, NFKBIZ, RUNX2, CLIC2, ECT2, CEP76, MLH3, CHST3, CCR2, RBFOX2, CACNA1H, CLCN3, FAXDC2, SPDEF, MAN1C1, SLC39A10, RPS6KA1, PUM1, ZRANB3, RPL23, DMTN, BMP4, IGL, SELENON, INHA, KCNN2, FARP1, BOLL, SHH, LDLRAD4, TRPV1, ZDHHC15, CAV3, CLSTN1, MKNK1, ZBTB20, TMC1, CADPS2, SPOPL, PRKAR1B, KAT8, HLA-DPB1, NOTCH1, KMT5A, VAMP1, LYN, RUFY2, FKRP, ATP4A, ITGA3, EML2, ITGA1, FAP, EIPR1, IRS1, P2RX2, CENPH, TOP2A, CEACAM6, WDFY2, RANBP17, EXOSC5, IFI16, CCR7, SENP1, MRTFB, JAK2, CCDC22, CFLAR, NUDT5, FAM9A, P2RX7, GRM5, CHMP4A, TP53, LRRC47, EPHA4, LOC102724159, CPNE6, SRF, VPS37B, DUSP1, PTEN, CCSAP, KCTD16, CCL3, PTPRN, CDK7, STXBP3, ETFDH, EPHA6, STAG3, XCL1, EMC10, TP73, VEGFA, IL21, H2AC16, GMPPB, CDK14, CREB3, LIMCH1, SMARCC2, LRRC19, PRMT2, FGF19, ESRRG, TDRD7, PRICKLE1, SSTR5, CREBL2, PPARA, PPP1R3F, SEMA5A, KMT2A, TANC1, LRP8, TDRD1, IRGM, EPC2, HSF1, NRL, CD80, NUDT16, MRPL30, TACR1, JAG1, DR1, TCERG1, HELLS, MICAL3, EIF2B5, FER1L6, IRF8, EDN1, CREB1, TWF2, CSTF2, LIPN, CNOT1, PEX5L, TXNDC12, DEPDC1, LGALS9, FRRS1, PTGES3, MSH6, FGF20, WNT7A, THRB, DEPDC5, SLIT1, PTPRC, GPM6A, SPATA6, LIF, RASSF2, EHMT1, SCYGR5, MICA, TICAM1, SPTBN5, CIB1, MS4A6A, IGFBP7, RPL11, HTR3A, HECTD1, DISC1, MED4, RBM47, CDK5R1, PRKAR1A, SLC1A1, BMPR1B, CLN3, SPDL1, HADHA, TMEM198, FUZ, NRP1, MCC, LARGE1, SOD1, GAD2, MAP1B, MESP1, PTGS2, RAB25, PDPN, GPAT4, SIX1, UCP1, MEGF8, RAB31, IL36A, TBC1D10B, DDX60, METAP1, ZSWIM2, QRICH2, CXCR2, UPF1, TRPV4, GBX2, PLCG2, CCL20, DAZL, LCK, LACRT, SET, ZFYVE28, NAIF1, GNA15, EDNRB, RNF4, EFHD1, CDKN2A, FES, GLRA3, S100A8, RFPL4AL1, HARS2, KIF21B, NCK2, CLDN3, ZMPSTE24, CEP131, DHX34, PROX1, NCF1, GARS1, H4C6, SPIRE1, CYP2U1, TTLL12, FOXO4, PAK3, DNM1L, NTS, CD79B, CD81, TBX20, CTSS, MAPKAPK5, WFS1, EIF4E3, NOG, DHH, KCNG3, KCNG2, LGALS3, CHST15, FGB, GOLGA8J, PTPRG, EEPD1, LPCAT3, USP7, DVL3, MESD, UGT1A8, CCNP, TPRN, CX3CR1, MMP8, KLRC2, NPHS1, GLI3, CPAP, IQGAP3, RAB4A, IFNA4, EXOC5, DNAH11, FIGN, IL31RA, MAPK1, MAP3K14, PLEK, MAML1, GNRHR, DCST1, MBLAC1, CCL3L3, PIAS4, ILDR2, SMARCB1, GCSAM, MAVS, KAT2B, TLR9, HTRA1, DGKD, CD36, CEP43, GBA1, GP6, CYFIP2, PLA2G4B, NID2, GFRA1, DNAAF2, LIMA1, EPHA7, SYNPO2L, CENPE, NKX3-1, CCND1, FADD, SLC5A8, OPRK1, PNPT1, PLK4, PLXNA4, TMEM119, SLPI, PAFAH1B1, DPEP1, CTDNEP1, MAN2A1, UCN, GPSM2, EBF2, GSTM2, HOXD12, IRF7, GLIS3, PODXL, OR2Y1, CLNK, P2RY1, PKD1L2, SKI, PPARGC1A, TLR2, TNFAIP6, DMAC2L, NUMA1, CHAF1B, OSBPL5, GJB4, TGFB3, GCA, MIPEP, SREBF1, HOXA2, RASL10B, EIF6, SLC1A3, SLC9B2, ERRFI1, LIG1, SEMA3A, KBTBD2, MUC17, GUCY1A1, ZMYND10, RIMS4, TACC3, CX3CL1, L3MBTL3, EPHA2, LIMK2, LASP1, GPC3, MC4R, EIF2AK2, TAPT1, UBD, IL18RAP, CRY1, CHADL, ECM1, MED14, RECQL5, LRIG2, PACSIN1, SPTLC3, ITGA4, GNA12, CHRNB4, DOK3, ITGA11, SLC19A2, CD38, GCLC, NT5E, P2RY6, KIF24, EGFR, PIP5K1A, N4BP1, PLPP5, EFL1, GJB3, FEZF2, SKIL, GDF3, PPP1R9B, TNNI3, HLA-G, RPL24, RAG2, KICS2, TIMM8B, CD40LG, RAPGEF6, CRP, HNRNPA3, PARVA, SEC16A, HLA-A, PRAP1, ST8SIA1, PKD2, COQ4, KIF21A, EGF, SH3GL3, HUS1B, PTBP1, GRIK4, MMP1, CYSLTR2, CRYM, PRM2, POLL, PPIA, SNX9, CD9, CASP3, SLF1, WNT5A, CUBN, SCG3, HCFC1, H2BC1, FBXL7, INSR, SUMO4, MAP9, C8orf44-SGK3, NEDD4L, USP39, FAM13A, DEFB106B, TIAM1, CDK16, ITSN1, MAPK3, ZNF580, PLCB1, CHRM3, SPAG5, TNNC1, RAG1, LILRB1, MAPK11, MAP10, PRRT1, GDNF, INO80, DNAJA3, CTNND2, TRIM5, PARP9, KCNJ2, MAD2L1BP, KCNJ11, S100A10, CTNS, EPS8, LLPH, DGKK, PRKX, CCNH, CCL5, CRY2, SLC2A4, PXN, IL5, THBS1, DRC2, DHRS3, RFPL2, MYO5A, ZNFX1, FLRT2, TRMT2B, FYN, WIPI1, RPS3, HAP1, PYDC2, ULK2, UFL1, NR3C1, KLRC1, PGLYRP2, CYP2C9, VIPAS39, SGSM1, SETX, PRODH, NDC80, PIK3C2B, IGF2BP3, HPN, TNRC6C, ENPP1, FAT3, HTR3C, NEUROD6, PIK3CB, APOC1, CXCL13, PRKDC, PAFAH1B2, RIT2, RAD51, KCNH7, SLC26A6, PKP1, INPP5E, RND2, OR1Q1, SNAP25, CTNNB1, CCL8, GALNT15, GAPDH, FBL, HK3, ZMIZ1, CUL4A, PIKFYVE, RPS19BP1, DIAPH3, FSTL3, SMURF1, CD24, DCAF13, SLC9D1, MAP2K2, NDUFB11, RAB11FIP3, SHPRH, RAP1GAP2, PPP3R1, IL1A, NDUFS8, CLEC7A, CLASP2, NLRP12, EIF4E, ZNF658, WNT2B, NSUN4, PLGRKT, C14orf119, B4GALT3, SIX4, DEFA1, SLC23A2, RB1CC1, GIGYF2, DDX53, PRKCE, GJC1, MTHFD2L, CAPN8, FANCC, HNF4G, DHRS11, DCTN6, VWF, NR4A3, PLCB3, SLC7A9, HIP1R, CACNA1D, CLSTN2, EPO, OR4F17, PTPN18, GSC2, DLX6, SLC39A13, PDK2, PSMD2, SLC39A8, MAPK14, GPR149, IDO1, EEF2K, DPM3, TICAM2, LRRC8D, SLC44A4, GAN, PRKN, HDAC4, STAP1, SEC24B, PLA2G4F, CKAP5, IL18BP, TCOF1, NUP85, IFT38, MED17, SRD5A1, SUMO1, CACNG8, CSF1, UMPS, PTK2, SLC6A6, PDIA4, GPLD1, HIPK2, MYH10, CDH18, EIF4EBP3, DDR1, NDST3, CARD19, SMYD4, FBXO8, CLEC4F, SPCS3, LAMTOR1, PDZK1, TBP, GRM2, NF1, PPP2R1A, FAAP100, TSC1, MAPKAPK2, MDH1, ZBTB39, LAMP3, NFKBIA, SLC16A9, HTR2B, TGFB2, FLT3, DPF2, TAFAZZIN, NLGN1, PGAP2, CLASP1, GABARAP, ITGB1, FLYWCH1, DUXB, FGFR1, PTP4A3, GTF3C4, PPP1CB, ITGAM, SOS1, STRA6, ERBB2, CHP1, OR4N4, KCNA2, KLC1, TRIP13, RAP1B, SDC1, TREM2, STAT6, OPN3, NNT, HSPA1B, PCDHGB5, SMAD6, GHRL, PEX5, EDA2R, ROBO1, RAPSN, DYNC1LI2, IL4R, TNFSF18, SLC9A5, FAM47E, IFNA17, SPON2, MRGPRF, FXR1, GH2, LRRC4B, RRBP1, DNAH2, DAXX, NUP98, MCU, CHUK, MAP4K4, TSPY9, SLC25A11, TTL
